Paper: PMC5788701
Gene lists read by software from the paper's tables and supplementary files (Rummagene). Names were converted to human gene symbols, whatever the organism studied; row order is not kept.

Column: v1.xml-Table_2-Pathwayand_Gene
Genes (11): CCL20, DEFB4A, IL23A, NELFCD, IFNG, MX1, IL17A, IL22, CAMP, IL17F, CXCL1
